Paper: PMC11147950
Source: Rummagene, which extracts columns of genes from supplementary tables. Genes are given as human symbols even where the study used another organism, and not in the table's order.

Column: LSA-2023-02543.nxml-Table_2-Annotated_gene
Genes (8): ACSF2 DRC11L CHAD ARPC5L NEURL1B P3H2 PKNOX2 ANXA3
